Paper: PMC6181426
Gene lists read by software from the paper's tables and supplementary files (Rummagene). Names were converted to human gene symbols, whatever the organism studied; row order is not kept.

Column: pcbi.1006506.s006.xlsx-supplementary_table_S5-Unnamed_1
Caption: the five burst features, the function calc_burst_distributions generates a normalized histogram per electrode (supplementary **S5 Table**)  Output file of function calc.burst.distributions.(XLSX)  Click here for additional data file
Genes (10): C7, C2, DIO3, ARHGEF15, ACKR2, C3, PLEKHM1, C6, DIO2, CD80
